Source: Rummagene, which extracts columns of genes from supplementary tables. Genes are given as human symbols even where the study used another organism, and not in the table's order.

Genes (28): ABCC3, AKAP9, BBC3, BLK, BMP4, CASP7, CDK8, CITED4, DYRK2, EGFR, ELF2, ETS2, FASLG, GSTA3, HK1, IFITM2, IL11RA, MAP2, MAP4, MAX, NME1, NME2, PAK6, PSD3, PTPN13, PTPRO, RRAS2, TOMM22
Column: gb-2008-9-11-r166.nxml--Unnamed_0
Caption: Thus, the result likely represents a minimum estimate of the regulatory influence of Egr**1**  Gene expression analysis of Egr1 target genes using qRT-PCR of RNA extracted at various time points after UV-C treatment of M12 cellsEgr2PSD3TOM22H3ABBC3PTPROAKAP9TNFSF6CysLTR1HK1NME2NME1IFITM2IL11RAABCC3SLP1CITED4EGFRCDK8HNRPDPGMPS1GSTA3MAP4MAP2FosL2BLKRRAS2PAK6CASP7ELF2BMP4DYRK2MAXPTPN13ETS2

Paper: PMC2614498
